Paper: PMC11091381
Source: Rummagene, which extracts columns of genes from supplementary tables. Genes are given as human symbols even where the study used another organism, and not in the table's order.

Column: Supplementary_Materials.pdf-0-VF3
Genes (5): YTHDF2, SCN5A, YTHDF1, YTHDF3, DPP6
